Paper: PMC4646637
Source: Rummagene, which extracts columns of genes from supplementary tables. Genes are given as human symbols even where the study used another organism, and not in the table's order.

Column: pone.0142806.s004.xlsx-Supplementary_Table_S2_txt-Supplementary_Table_S2
Caption: scrambled (Scr) were run from triplicate expression files. Gene sets used are listed in **S2 Table**  Gene sets used in this study. http://www.broadinstitute.org/gsea/msigdb/index.jsp (XLSX)  Click here for additional data file
Genes (19): IL12B, IL21, CD276, CD24, GLMN, IL4, PTPRC, ELF4, SFTPD, ICOSLG, CRTAM, IL18, NCK2, IL27, CD28, CADM1, CD3E, EBI3, NCK1

Column: pone.0142806.s004.xlsx-Supplementary_Table_S2_txt-Unnamed_1
Genes (114): NFE2, CREM, USP11, TESPA1, CSH2, STAT3, PTPRC, TOR4A, HMBS, ACSM3, C11orf21, SAMSN1, DMTN, LMO2, TNNT1, CALB1, ST3GAL2, GDE1, STAT5A, MINPP1, KRT18, SLC10A3, GTF2F1, KRT8, TRPV2, BCAM, RHOC, ARHGEF5, TAX1BP3, KLF6, ADGRG1, POLD4, ADAM8, FAXDC2, IRF4, EPOR, MCL1, CD63, RHD, PEX6, ACRV1, HOXD1, AIF1, SLC48A1, ALAS2, SIDT2, GATA1, CAPN1, FADS1, HBB, ADAMTSL4, CMTM6, KRT10, KYNU, RAC2, CTSD, CLEC11A, UGP2, CAP1, ESYT1, FDXR, AQP3, ARL4A, CBFA2T3, LYL1, KCNH2, S100A11, ARFGAP3, MPP1, AKR1C2, MCAM, NAGA, SELENBP1, SLCO2B1, SHC1, SEC14L1, GYPB, JUNB, MIA2, TNFAIP8, GABRE, ARHGEF2, RIT1, MYC, CHPF2, RHOG, LASP1, RAB13, CARD9, RHCE, SLC2A3, LRP10, PIM1, YES1, ID1, STIMATE, LYPLA2, ITFG2, AMPD3, AKR1C1, ESR1, BCL2L1, SNCG, LCP2, SEC24D, SH3BP1, SHANK2, SERPINH1, NEU1, SNPH, CHST12, MINK1, HEY1, RAB5B

Column: pone.0142806.s004.xlsx-Supplementary_Table_S2_txt-Unnamed_2
Genes (82): LYPLA1, TSPO, VPS13C, REPIN1, ODC1, MAST2, ZNF395, SLC39A4, DUSP9, URI1, SLC17A7, STEAP1, EXPH5, CSE1L, PARP1, SLC27A2, RGS16, CCNE1, MRPL4, TRIAP1, SKP2, KIAA0930, PEX5, EIF3J, NRTN, CD320, DDX28, STUB1, GLS, SLC5A3, NUP214, RCHY1, SLC39A6, OXCT1, LEPR, PDCD11, MATK, EIF4A3, GLB1L2, GLOD4, CTPS1, RRP1B, GCSH, PSMG1, MTRR, NQO1, PWP1, BLMH, ZNF460, SLC29A1, NUP210, RAB3A, GCDH, RGS14, PRPF19, AATF, MPZL1, NR1D2, CUTC, LPL, WDR74, NOLC1, GNPDA1, HILPDA, LAS1L, DHCR7, UCK2, EMC1, SLC19A2, TMEM161A, SORD, OPN3, SPG21, PTK7, RIOX2, XPO6, FBXO41, JAG2, MTMR4, PEBP1, CRYBG2, HDHD5

Column: pone.0142806.s004.xlsx-Supplementary_Table_S2_txt-Unnamed_3
Genes (156): WARS1, VHL, FRK, RBBP4, NPM1, RERG, CUL1, PPM1D, LST1, PAWR, SCG2, GHRL, SCIN, GLMN, BAP1, CDK6, POU1F1, FABP7, MXD4, SPEG, SSTR1, EEF1E1, FOXO4, TP53I11, TNFSF15, CDKN2A, CDC6, FGFBP1, CUL2, SFTPD, CDKN3, ADAMTS1, SSTR2, KLF10, BTG1, NDN, ATP5IF1, BTG4, BRCA2, NME2, PTEN, S100A11, ETS1, HGS, FABP6, PDS5B, ADAMTS8, CTBP1, NOX4, CGRRF1, NCK2, ING5, ACVRL1, CDKN2C, THAP12, EREG, IL1B, TOB2, APC, GML, AIMP1, MXI1, SSTR5, DLEC1, CXCL8, RUNX3, ANG, CUL5, COL18A1, GNRH1, SIRPG, MDM4, PLAAT4, TNFRSF9, SESN1, IGFBP6, IGFBP7, CUL4A, IL6, DRC4, ALOX15B, FYRD1, EMP3, IFITM1, CXCL1, CNOT8, KRT4, GTPBP4, CTBP2, CDKN1C, CGREF1, KAT2B, NOTCH2, CCL23, OSM, TENM1, CCL3L3, TOB1, QSOX1, NME1, CHEK1, TSC1, TGFB2, NF2, FTH1, EIF2AK2, SST, DLG5, MDM2, ENPP7, TGFB1I1, UTP20, MFN2, ABI1, CDK10, MYO16, BTG3, CD33, UMOD, PLG, TBX5, MNT, KLF11, FOXP3, ADRA1A, LDOC1, FABP3, AIF1, ADGRB1, BTG2, BNIPL, IL1A, CDH13, RARRES1, SSTR4, OPRM1, COL4A3, CD164, NF1, TNFRSF8, CDKN2B, BHLHE40, ING1, PRKRA, ING4, B4GALT7, SSTR3, KLF4, TM4SF4, GPNMB, MAGED1, ATP8A2, PTHLH, NUP62, IFNL1, CDKN2D

Column: pone.0142806.s004.xlsx-Supplementary_Table_S2_txt-Unnamed_4
Genes (76): CXCL8, IGHMBP2, LIG3, TFDP1, IFI16, POLD3, HDAC4, TUBE1, MYC, CTBP1, BCAT1, PFDN1, RAN, CUL1, CDC7, KATNA1, CCNB2, MCM5, ZWINT, RIOK3, KNTC1, PPP2R1A, HMGA1, CSE1L, HDGF, CTCF, CD3E, CETN3, REPIN1, DNPH1, NF1, AIF1, LCK, PMS1, NME1, EMP3, ATF5, MAP3K20, GFI1, TNFRSF8, SUV39H1, AURKA, NUBP1, BEST1, RAD21, SIPA1, UBE2C, IFITM1, MCM3, CCNE2, PLK4, TFDP2, RBM14, NFIC, PLK1, NOAZFP, POLE2, NBN, TP53, NCOA6, S100A11, IL2RG, USP16, TLK1, DTYMK, RAD51D, PA2G4, GRN, ZMYND11, LST1, EIF2AK2, ILF3, IFRD2, MCM7, BST2, WT1

Column: pone.0142806.s004.xlsx-Supplementary_Table_S2_txt-Unnamed_5
Genes (57): TOB1, QSOX1, TREX1, ORC4, RECK, BLZF1, APBB2, CCNF, CDK2, SLC12A6, ARHGAP35, BTG1, SEPTIN8, CCNG2, SIRT2, HDAC5, ID3, MLX, DCTN1, PRDX1, STIM1, NDN, ID2, KPNA2, CETN2, CDC25C, RABGAP1, HDAC3, CDC34, DCTN3, CCNG1, BLM, STAMBP, MAPRE2, CREG1, CDKN3, CKS2, ING1, SESN1, TUSC2, ANLN, KIF2C, KLF10, NEK2, TPD52L2, CDC37, BTG2, CGRRF1, TNFSF9, CCNE1, CDC6, MXD1, INSIG1, RAP1A, MXI1, DUSP1, PPP1CC

Column: pone.0142806.s004.xlsx-Supplementary_Table_S2_txt-Unnamed_6
Genes (149): CD24, DHPS, TCIRG1, BTC, NAP1L1, CDC25B, LIF, IL12RB1, IL18, TNFRSF11A, CDC7, CDH13, MCTS1, TGFA, TBX3, TIPIN, SPHK1, RHOG, ALOX12, EDN1, SPDYA, FGF18, NME2, CD86, TBC1D8, PTN, PRTN3, IL2, EGR4, CAPN1, ADRA2A, DNAJA2, TGFBR2, TTK, CLEC11A, CD81, SCG2, EREG, S1PR2, IL4, STAMBP, IL9, FLT3LG, HOXC10, CSF1, NAMPT, MATK, IL3, CRIPTO, IL15, ANG, AGGF1, FLT4, IL11, CXCR2, ADRA1D, DERL2, CCL14, PDF, PTK2B, TGFBR1, CSF3, TBX2, FLT3, TNFSF4, PTHLH, CDK4, CAPNS1, CDK6, NDUFS4, IL21, BNC1, IL31RA, CDK13, PTPRC, IL12RB2, LAMB1, TSPAN31, VEGFB, CDC123, FOSL1, FGF4, SLAMF1, SSR1, ELANE, PGF, DDX11, CTF1, CXCL10, TNFSF13, CDKN1A, NOP2, IL6, NCK2, BMI1, CEP43, IGF1, IL12B, S1PR3, CHRM1, PDGFA, CCKBR, POU3F2, IGF1R, GLI1, REG1A, VIP, CUL3, TNFSF12, TGFB2, CD28, FASTKD4, LAMA1, VEGFA, VEGFD, MST1R, MARK4, CD276, EPGN, LRP5, TIMP1, FGF7, NME1, SIRPG, NRP1, EBI3, CDK2, HCLS1, IL7, CD3E, VIPR1, ERBB2, FLT1, LYN, CIAO1, CXCL5, ICOSLG, HTR1A, TNFSF13B, TSHR, CD47, NCK1, CHRNA7, GLP2R, LAMC1, MYC, EGFR, SERTAD1, FGF10

Column: pone.0142806.s004.xlsx-Supplementary_Table_S2_txt-Unnamed_7
Genes (13): CD28, CD24, IL21, PTPRC, IL18, IL4, IL12B, EBI3, CD3E, NCK2, NCK1, ICOSLG, CD276

Column: pone.0142806.s004.xlsx-Supplementary_Table_S2_txt-Unnamed_8
Genes (157): CDC6, FTH1, AIMP1, CDK4, DHPS, GLI1, CHRNA7, IL11, CDC123, GPNMB, CDKN2A, ALOX12, CHRNA10, HGS, CCDC88A, CDKN1C, CHEK1, CCL3L3, ADRA1D, CDC7, CD28, ADRA2A, CLEC11A, FLT1, FGF18, BNC1, ADGRB1, ACVRL1, CGRRF1, FLT3LG, BAP1, CTBP1, BTC, CXCR2, CCL14, CD47, CAPN1, FABP6, FGF7, IGFBP7, CXCL10, ERBB2, IL15, FOXP3, CCL23, GHRL, IL12B, BMI1, IL12RB1, FRK, CAPNS1, APC, CNOT8, EIF2AK2, CD33, CD86, BHLHE40, BTG3, CD24, BRCA1, CD164, CD276, GNL3, CGREF1, EMP3, COL4A3, COL18A1, CHRM1, CXCL5, CSF3, ARHGEF2, CTF1, CDK6, CSF1, FABP7, AGGF1, CUL1, EBI3, ADAMTS8, BTG2, CDKN2C, DDX11, ICOSLG, EID2, CDK2, DLG5, FGFBP1, CDKN3, CDK10, DLEC1, BMPR2, ADRA1A, EREG, CUL3, CUL5, ELANE, CD3E, HCLS1, FGF10, ENPP7, GNRH1, CIAO1, DERL2, CEP43, FOXO4, GTPBP4, FABP3, BTG1, CD81, AIF1, CDC25B, DNAJA2, CCKBR, CDKN2D, FLT4, GPX1, BRCA2, BTG4, CTBP2, IGF1, FLT3, CUL2, CXCL1, CDK13, GML, GLMN, FOSL1, EEF1E1, DRC4, CDKN2B, IL12RB2, EPGN, EGR4, VEGFD, CDH13, CDCA7, B4GALT7, IGF1R, HOXC10, IFITM1, IGFBP6, FGF4, BNIPL, EGFR, ADAMTS1, ETS1, CDKN1A, ALOX15B, EDN1, ABI1, GLP2R, IL18, ANG, ATP5IF1, ATP8A2, CUL4A, HTR1A

Column: pone.0142806.s004.xlsx-Supplementary_Table_S2_txt-Unnamed_9
Genes (151): MDM2, NF2, NOP2, SCIN, LYN, TIMP1, MST1R, TOB2, NME2, IL6, SIRPG, PDF, S1PR3, IL4, TSC1, SPEG, S100A11, NAMPT, KLF4, IL1B, PTN, MCTS1, SCG2, INHA, NDN, RHOG, NDUFS4, MFN2, IL31RA, TBC1D8, RERG, SPHK1, TCIRG1, RARRES1, MXD4, LDOC1, VIPR1, KRT4, NUP62, ING4, MATK, MXI1, IL1A, SST, SLAMF1, VEGFA, OSM, SSTR1, S1PR2, TGFBR2, PTPRC, MAGED1, TBX2, KLF11, SESN1, IL3, TGFBR1, RBFOX2, SERTAD1, KAT2B, TTK, NPM1, LRP5, TNFRSF8, PRTN3, MNT, FASTKD4, TSPAN31, NOX4, SPDYA, LAMC1, TBX3, NF1, TNFSF4, ING1, SSR1, MYC, IL27, LIF, PLG, NCK1, KLF10, WARS1, RUNX3, FYRD1, ING5, JAG2, LAMB1, PTK2B, TENM1, OPRM1, NRP1, LAMA1, NOTCH2, SSTR4, TBX5, SFTPD, TNFSF13B, PTHLH, TNFRSF11A, PPM1D, QSOX1, CXCL8, TNFSF12, IL21, PTEN, NME1, VEGFB, IL9, STAMBP, VIP, REG1A, CRIPTO, TGFB2, LST1, PLAAT4, PGF, MYO16, MARK4, POU1F1, TNFRSF9, NAP1L1, TIMELESS, IL2, TIPIN, VHL, TGFA, TSHR, TNFSF13, SSTR3, UTP20, PDGFA, RBBP4, IFNL1, UMOD, TCFL5, SSTR5, TM4SF4, PRKRA, PDS5B, PAWR, TP53I11, NCK2, TOB1, MDM4, THAP12, POU3F2, SSTR2, IL7, TGFB1I1, TNFSF15

Column: pone.0142806.s004.xlsx-Supplementary_Table_S2_txt-Unnamed_10
Genes (16): IL18, CD24, IL21, IL12B, IL4, IL27, SFTPD, CD28, NCK1, CD276, ICOSLG, EBI3, PTPRC, CD3E, GLMN, NCK2

Column: pone.0142806.s004.xlsx-Supplementary_Table_S2_txt-Unnamed_11
Genes (157): CDKN2B, ADAMTS8, BMP10, CCKBR, CDC27, BIN1, ATP5IF1, DDX11, CDC25B, BTG1, CUL4A, CDC25C, CSE1L, CGREF1, CDC14A, CD81, CD47, CKLF, DLG5, CDK2, CXCR2, CADM1, BNC1, CLK1, CHRM4, CSF1, CD70, DERL2, CD24, CD74, BMI1, CDH13, DHPS, CGRRF1, CD274, CDK13, ARHGEF2, BCAR1, BUB1, CTNNBIP1, CHRNA10, BST2, CDKN1A, CDCA7, CDK11B, CD79A, CTBP2, BMPR2, CAPNS1, CSF1R, CDK7, ALOX15B, AIMP1, CREG1, BRCA1, ADAMTS1, CD160, ANG, COL4A3, AREG, AGGF1, BTC, CALCA, CAPN1, CD276, ATP8A2, CD164, ALOX12, DKC1, CSF3, APPL2, BAP1, CDC123, CDK9, DTYMK, CDC6, CKS1B, BLZF1, CCL23, DLEC1, CXCL5, CDKN2A, CDKN3, ARTN, BHLHE40, DCTN2, BCAT1, ACHE, CDK4, DAB2, CCL14, ADRA1D, BTG4, CBFA2T2, CUL3, ADGRB1, CDKN2D, CD28, CRIP1, CXCL10, CD3E, CTBP1, CRTAM, ABI1, BTG3, BTG2, CDK10, CD40LG, BRCA2, DLG1, CD33, CDC7, CIAO1, ADRA1A, CDK3, CCL3L3, AIF1, CBFA2T3, DNPH1, E4F1, CDK5, ADRA2A, BUB1B, CHRNA7, CNOT8, CHRM1, CUL1, B4GALT7, ARHGEF1, CHEK1, CDK5R1, APPL1, DUSP22, CKS2, CTF1, CHRM5, CDKN1C, CLEC11A, E2F1, CDK6, CD86, ADRA1B, CUL5, CDC16, COL18A1, CDKN2C, CXCL1, BNIPL, CDC25A, BUB3, ACVRL1, CCDC88A, CUL2, CCN1, DNAJA2, APC, CHRM3

Column: pone.0142806.s004.xlsx-Supplementary_Table_S2_txt-Unnamed_12
Genes (157): FLT3, EGR4, GML, IL9, LGI1, KLF4, FRK, ERBB2, MIA, INSIG1, ICOSLG, FGFBP1, GNL3, IL18, ISG20, IGFBP7, MATK, INSL4, KITLG, FOXP3, ETS1, GHRL, JAG2, ERF, FABP3, FGF4, EPGN, INHA, IFITM1, FZD3, IL31RA, GLP2R, IL5RA, GFI1B, EHF, MDM2, CXCL8, FOSL1, FOXO4, GPX1, IL9R, IGF1, IL12B, HDGF, IL15RA, IGF1R, GPC4, GCG, EMP3, MAPRE2, IFRD2, MIF, GTPBP4, ING4, HGS, EPHB4, IGFBP4, IL6, ELF5, GAB1, IL2RA, FES, IL21, MDM4, KRT4, ERBB4, EPS15, ING1, LAMC1, EIF2AK2, EDN1, KAT2B, LY86, FGF6, LAMB1, MFN2, FGF7, IL4, GLMN, FGF10, EPS8, HCLS1, LRP1, IL1B, IGFBP6, EIF5A, KHDRBS1, LYN, FABP7, ELF4, LDOC1, IFNL1, KRT2, IL15, LRPAP1, KIF2C, KIF15, FGF5, EMP1, KLK8, LRP5, CEP43, ELANE, IL2, HOXC10, LAMA1, IL3, MAPRE1, IL1A, DRC4, IL27, KRT16, HELLS, EID2, IL11, MAGED1, MCTS1, KLF10, IRF2, EMP2, GLI1, GAS6, VEGFD, HTR1A, IL7, EEF1E1, ING5, FABP6, FSCN1, IL12RB2, GNRH1, EREG, EIF5A2, ENPEP, FLT3LG, FTH1, ERG, GLI2, IL12RB1, KLF11, ENPP7, FLT1, LMO1, IL6R, GPNMB, FLT4, EBI3, EVI5, LIF, MAS1, EGFR, FGF18, MAP3K11, LST1, ELN, MARK4, LAMP3

Column: pone.0142806.s004.xlsx-Supplementary_Table_S2_txt-Unnamed_13
Genes (155): SIRPG, TIPIN, TBX2, PRKRA, TIMP1, NF2, NPY, PDGFA, SSTR4, PDGFRA, PTEN, PA2G4, RUNX3, PRDM4, NDN, TBX3, NDUFS4, SERTAD1, NOX4, RPS27, PROK2, PLK1, PPM1D, RBFOX2, MST1R, SRA1, FASTKD4, NUP62, THPO, RAPGEF3, SKP2, NME2, MS4A2, SPDYA, MNT, OSMR, PDS5B, SESN1, TNFRSF17, SST, NAP1L1, SSTR5, MXI1, OPRM1, MTCP1, PDF, MPL, OSM, TGFBR2, SCG2, PDZK1, NRP1, PRL, TFDP1, RHOG, S1PR3, MXD1, POU3F2, PTHLH, PPARD, TACSTD2, RARRES1, PTK2B, REG1A, POLA1, PTN, PRTN3, PDAP1, PEMT, SPEG, MYC, PLAAT4, S1PR2, SERPINF1, SSR1, TGFA, PCNA, REG1B, NR6A1, NCK1, NAB2, MYO16, RERG, S100A11, S100B, TENM1, TCF19, SSTR2, SFTPD, PIM2, SPHK1, PRMT5, NAA35, PRG4, TBX5, RAF1, TGFBR1, STIL, TCFL5, RACGAP1, SSTR3, TIMELESS, MXD4, NANOG, PRDX1, NME1, SYK, NUDC, PLG, STAMBP, PRKD1, MT3, RASGRP4, TBC1D8, SPOCK1, PGF, FYRD1, RPS4X, PYY, NPM1, SLAMF1, NDP, NOP2, TNFRSF8, PTPRC, PIM1, RBBP4, REG3A, NF1, TM4SF4, NAMPT, NOTCH2, NRDC, SLC29A2, NASP, PTCH1, POU1F1, TGFB2, SSTR1, TNFRSF11A, TCIRG1, SFN, QSOX1, MNAT1, TAL1, SIPA1, CRIPTO, NCK2, TGFB1I1, PAWR, RBBP7, THAP12, MKI67, TGFBI, SCIN

Column: pone.0142806.s004.xlsx-Supplementary_Table_S2_txt-Unnamed_14
Genes (42): ZMYND11, TUSC2, TRAIP, TSHR, UBE2V2, TNFRSF9, VTI1B, WARS1, UTP20, VEGFA, ZPR1, TNFSF8, TSPAN31, ZFP36L2, TP53I11, UHRF1, TNFSF13, TSC1, TOB1, TXN, VIPR1, TRIB1, TSPO, TRIM27, UMOD, TNFSF9, VHL, TP53, USP8, TSPY1, UBR5, UHRF2, VEGFB, TNFSF4, TNFSF13B, TOB2, TNFSF15, VIP, ZEB1, TTK, TNFSF12, TPX2

Column: pone.0142806.s004.xlsx-Supplementary_Table_S2_txt-Unnamed_15
Genes (154): DPH3, ADSL, GAR1, CCND1, CETN3, ADPGK, TEPSIN, EEF2, BRIX1, EWSR1, ADHFE1, ATAD2, ANAPC10, EIF5A, CANX, ABCB8, BIVM, ARRDC5, EIF4A2, DNAJB4, PHAF1, AMD1, ABCE1, RACK1, ERCC6L2, DARS1, CNOT4, ATP5F1E, GDF9, CSDE1, DCAF11, DDX17, ESPL1, GTF2IRD2, CRAT, ADH5, EPRS1, BIRC2, FNBP4, AMH, CDCA7L, OSER1, DDB1, ANKRD10, DTL, BABAM2, AASDHPPT, COX5A, ALKBH7, CCT8, FSAF1, RITA1, AURKB, AHI1, ATP5F1C, TKFC, ATG16L1, CENPO, ATP5MC2, ANKRD37, DCAF13, BRD8, ATF7, ALAD, CDK4, CSNK2A1, EBNA1BP2, CISD1, GMFB, AURKA, CCNI, CACYBP, CCT4, CNIH4, BCLAF1, MIMS1, CSTF1, CCT7, AKT1S1, HDLBP, AGPAT5, CENPL, CFL1, CFAP96, GNAS, ALKBH2, CHTOP, ANP32B, MYDGF, GMPS, TRMO, ATG9A, DNAJC8, ATF4, CFI, CLNS1A, B3GNT7, AKAP19, TSACC, HELLS, ATAD3A, DLST, UTP4, DBR1, SDE2, GTF3C4, EIF3A, DHX9, REX1BD, BLM, DDX54, ERH, DERL2, EEF1A1, ENO3, CEP95, EEF1B2, EXOSC1, CLPP, DARS2, CDNF, AAAS, ELK4, G3BP1, DBT, FCHSD2, DDX31, ARV1, CAPRIN1, EIF3B, CHCHD1, COX8A, DDX5, ARFRP1, COG4, CCT3, MGME1, ATP6V1F, CBX5, SPMAP1, CNBP, ATIC, C9orf43, EIF2S2, CKAP2L, GNPAT, CBX3, ATP5IF1, DDX39A, FN1, ARMC8, CDT1, FUBP1, AEN

Column: pone.0142806.s004.xlsx-Supplementary_Table_S2_txt-Unnamed_16
Genes (155): HNRNPR, HSPE1, PIGW, HSPD1, HSD17B12, LMLN, LUC7L, PPP1R15B, RANBP1, ILF3, IP6K1, JMJD6, PPP1R7, HNRNPA1, LRRC40, NMRAL1, PCBP1, MAN1B1, MYO1G, PNPLA2, RCC1, KIN, NABP2, PPCS, HNRNPM, PRPF19, PLOD3, QTRT2, MRPL18, RAD50, MRPL49, IPO7, PRDX1, PAICS, MRPL12, NT5C3A, MCM4, LEAP2, MMAA, NOLC1, MRPL17, PRPF38B, MCM6, NDOR1, RAF1, IARS1, PRMT1, RAD1, MCM5, LAPTM4A, MAF1, NPM1, NEK8, NDUFS1, NME2, PMF1, KLF16, IFRD1, PSAT1, RBM39, MRPS30, MAP3K12, PFN1, JUNB, MAT2B, NOP2, OSGEP, NFE2L1, NDUFA13, MIS12, IPMK, NFYC, PRR11, OCEL1, MRPL57, HSP90B1, KCTD9, IFT20, PASK, NUCLEOLIN, OXNAD1, POP7, HMGA1, KIF20A, MRPL50, PPIA, PRMT7, PTGES3, PTPA, NUDCD2, NACA, IMP4, HSP90AA1, MRPS28, RAB25, MTHFD1L, KIFC1, MSH4, INCENP, PNN, METTL23, PSME3, LRSAM1, NDUFS6, LAMTOR2, MANF, LDHA, PLK4, PRKAB1, PLIN3, MMP14, NUTF2, ELP1, LMAN2, MUTYH, HMMR, PPAN, PLA2G6, KCNK5, PLEKHJ1, HSPA14, MRPS12, HNRNPA2B1, NOL11, INTS5, DRC9, RAB34, MUS81, MTHFD1, NUDT19, POGLUT2, LSM2, RBKS, RANBP2, PTBP1, MRPL36, NVL, INTS7, NUP50, LSM14A, POLH, PDIA4, PRKDC, HNRNPH1, HOOK2, NOP56, PPID, PTMA, PRPF6, POLR3B, NMD3, LNPEP, KBTBD3, PIDD1, NFKBIL1

Column: pone.0142806.s004.xlsx-Supplementary_Table_S2_txt-Unnamed_17
Genes (144): VPS16, ZNF189, TRAPPC4, ST13, TBC1D17, RPS11, SLC16A1, RPS26, TRIP13, SF3A1, SERBP1, RGS14, ZGPAT, SLC3A2, SKA3, TOPORS, UBQLN4, SLC25A10, SF3B3, RPS19, SESN2, THRAP3, FASTKD4, TRNT1, RLBP1, TUBB, SPHK2, SRSF1, SOS1, RPL35A, ZFP36L2, STC2, ZBTB44, SPTBN1, SARS2, RPL14, RPLP1, UQCRQ, RNMT, TIMM9, RPS13, SNRPE, YBX1, RPL18, ZNF444, SUMF1, RPL23, TOMM20, RTCA, SNRPA, TUBB4B, TUBA3C, SUPV3L1, RPS12, RPS25, RPL3, TM9SF4, ZNF148, SGO2, SLC6A9, ZFP41, SAMD10, STX12, SLC25A32, RPS27L, RDH10, SLBP, TARBP2, RPL18A, RSL1D1, XPNPEP3, RPL27A, DYNC2I2, STK40, ZNHIT1, S100A13, TCEA1, RNF4, RPS24, RPL28, SP1, SOD1, ZDHHC16, TNPO3, ATP23, RCCD1, ZBTB37, RPS14, PPP4R3B, TRMT10A, ZMYND12, SMARCAD1, UHRF1, UBAP2, RPS27A, SF3A2, RHBDD3, TAF15, RNF41, SUZ12, TACC3, RPS3, RRS1, RCC1L, ZNHIT2, UNG, RPL23A, TMEM97, XPO5, SCAMP4, SLC9A8, SNX5, TRIM27, TNFAIP1, SS18, RPLP2, TRAPPC6B, VARS2, ZCCHC7, SLC33A1, WDR75, UBE2I, TIAL1, SLC25A39, TOE1, SLC5A5, ZNF451, SEH1L, TARDBP, RPL32, XRN2, WEE1, SLC7A6OS, TSSK6, SNRPA1, RPL7, TCP1, TRIM8, TRMT2A, TAF12, RPL37, U2SURP, RRM2, TFAP4

Column: pone.0142806.s004.xlsx-Supplementary_Table_S2_txt-Unnamed_18
Genes (67): CTSC, MTHFD1, FASN, BOP1, AKAP1, RANBP1, FKBP4, NAMPT, LRP8, PRDX4, GPD1L, FABP5, AIMP2, GCSH, TFRC, POLR2H, UCK2, RPIA, PRPS2, SRM, FXN, PYCR1, PUM3, RRP1B, CYP51A1, IARS1, SLC39A6, ABCE1, CEBPZ, TRAP1, DCUN1D4, GRSF1, PAICS, EXOSC7, RRS1, PEBP1, SORD, PPAT, ATP1B3, MEST, VARS1, SLC20A1, DDX10, MRPL3, TMEM97, NOLC1, TBL3, AUH, CTPS1, ZNF239, VRK1, DHODH, ACSL1, NME1, SLC16A1, SLC39A14, LDHA, RABEPK, TARBP1, AHCY, EBNA1BP2, HSPE1, POLD2, CAD, DDX21, GART, UCHL3

Column: pone.0142806.s004.xlsx-Supplementary_Table_S2_txt-Unnamed_19
Genes (7): ARHGAP25, ILK, IFI35, CD72, CFP, ARPC4, ACP5

Column: pone.0142806.s004.xlsx-Supplementary_Table_S2_txt-Unnamed_20
Genes (152): ETV6, HOXA10, ADAM28, AKR1A1, CRHBP, GOLIM4, DPY19L2, ITPRIPL2, C1QTNF4, DTL, CPSF3, HSH2D, HOXA3, CD109, TCAF1, HSPB1, CEP170, JUP, FRMD6, ITGA9, HMGCR, AKR1C3, FABP5, CCDC6, ERMP1, CDCA7, CCNB1IP1, BEND4, ACACA, MICU3, DEPTOR, CDK4, FHL1, CCDC171, COL24A1, ANKRD6, CREBZF, ADAT2, HMGA2, HOXB3, GNA15, BIVM, BAALC, FAM216A, BSPRY, HOXA5, DDAH1, MACROH2A1, IPO11, CHST13, PRXL2A, ATP2C1, CPA3, BCL11A, IQGAP2, LIMCH1, DIPK1B, CRACD, CBX5, F2R, HHEX, CNKSR3, HADH, COL5A1, CDK6, CRISPLD1, ABCC1, EMP1, CTHRC1, ISYNA1, DPY19L4, KCTD3, DKC1, ARMCX1, DSG2, BTBD3, GNAI1, ABRAXAS1, HDGFL3, HLF, ADGRG6, DOCK7, KCTD15, ARHGAP22, HOXA9, HPGDS, CYYR1, DST, ATP9A, KDM5B, CD34, CDK2AP1, ERLIN2, GATM, AKT3, ANGPT1, TSLIG3B, EBPL, ALG10B, NREP, ATP6V0A2, FGD5, CBX2, IL18, B4GALT6, ANKRD28, ARMCX2, BKGD, CRIM1, FRMD4B, F2RL1, ASPH, DNMT3B, CPT1A, FAM171B, GCSH, GATA2, CYTL1, GALNT7, CIBAR1, FAIM, KIT, EOGT, GUCY1A1, BEX2, HSPD1, DPPA4, SMIM24, IPO7, ITM2C, ACSF2, DPY19L3, ECPAS, AREG, CHRDL1, ADGRA3, LAPTM4B, FLVCR1, DPYSL3, CALN1, FANCL, ERG, ALDH1A1, IGFBP7, FLT3, ZFTA, IGLL1, POGLUT2, BCAT1, DAPK1, SETD9, KHDRBS3

Column: pone.0142806.s004.xlsx-Supplementary_Table_S2_txt-Unnamed_21
Genes (154): RCN1, SMARCA1, PHACTR1, MEIS1, SPOCK3, STK3, UBTD2, PREX2, OBSL1, LRCH2, RAB34, TCEAL4, MCM5, SCHIP1, ZNF165, PDGFC, SERPING1, ZNF117, PDZD2, NKX2-3, MAP7, ZC3HAV1L, TBC1D24, ZNF302, SMARCA2, SLC27A2, TAF1D, UMODL1, PAM, UBR5, PRDX4, PRMT5, VWDE, PLS3, ZNF618, TNS3, SAMD13, SOCS6, TMEM163, SPIN4, ZNF521, MRPS27, NRIP1, SLC25A27, NDN, PON2, PM20D2, LPIN1, QSER1, UHRF1, PPM1H, PLA2G12A, MEGF6, PDE1A, ZNF512B, SCN3A, RBPMS, TUSC1, VAV3, MSRB3, SLITRK4, MAST4, SCRN1, SPART, NAP1L3, TRIM73, SRD5A3, SH3BP4, TMEM200A, TXNRD3, TSPYL5, PKD2, TRIM24, SYPL1, NASP, SCD, PSMB5, RHOBTB1, PAIP1, RDX, SCN9A, NEGR1, TGFBRAP1, PLAGL1, RBM10, ZBED3, PLA2G4A, SV2A, SSBP2, MMP28, PRDM16, WDR17, PROM1, PGBD1, SPINK2, SH3RF1, STMN1, TCEAL9, WDR49, ZBTB8A, NT5DC2, TNFRSF21, HACD1, PLCB1, PXDN, PSMG1, UNG, TFPI, MZB1, ZNF711, ME3, TRIP6, POGZ, TFEC, RXYLT1, PAICS, TUG1, RPS15A, RUVBL2, MEST, NKAIN2, NME1, PLCB4, SMYD3, MPL, WDR91, WASF1, SLC39A10, RAVER2, ZMAT1, SLC16A14, TMEM44, SOCS2, MBLAC2, ZNRF1, TRO, ZNF709, SHANK3, RUNX2, TANC1, SELENOP, MYB, MAP9, NPR3, MYCT1, JADE3, SMAD1, TMEM38B, MSI2, SLC39A8, MLLT3, SRSF3, PLEKHA5, MYO5C
